Paper: PMC4818439
Source: Rummagene, which extracts columns of genes from supplementary tables. Genes are given as human symbols even where the study used another organism, and not in the table's order.

Column: 12711_2016_205_MOESM1_ESM.csv--Ensemble_human_ID
Genes (504): IL12A, NFKBIE, XCR1, GABARAPL1, CLIC5, SLC2A9, MARCKSL1, P2RY13, HERC6, DLL1, SSH2, ARB2A, IL1B, NLRP3, SLC13A3, PELI1, SLAMF8, SYTL3, MXD1, MMRN2, GPX3, SEZ6, ICAM3, INHBA, RUFY4, SLC16A12, PDXK, NR4A3, NFKB2, CCDC136, NR4A2, PARD3, CD55, NUP210, CDA, ARHGAP31, SELL, FSD2, CFLAR, RND1, KCNK17, IGSF6, FCER2, SMAD7, THEMIS2, PTPN1, TNFRSF1B, ANXA3, RYR1, LPCAT2, RIPOR3, SCNN1D, XKR8, ARC, GDPD1, ABCA13, SLAMF1, CSF2RB, ALPK1, CD274, TNFAIP3, VNN2, METRNL, CD69, PEAK3, NFKBIZ, OLFM4, SEMA4D, DHX58, IFIT2, FOXS1, DIXDC1, ACOD1, HSD17B1, RASA2, TGM3, REC8, MS4A7, TAGAP, PLXNA1, NAIP, JUNB, SOCS3, IFIT3, GPBAR1, KLHL8, FGD3, NR4A1, PLB1, PDE4B, LRRK2, HSD11B1, CBLN3, MMP25, FMNL3, IL10, FGR, VSIR, DKK4, SAMD9, GPR4, SNAI1, DNHD1, NLRC4, ACSL4, IL1R2, BCAR1, RGS2, SLC8A1, TREM1, TIAM2, ICAM4, SLC28A3, NOS2, VDR, CD82, DENND3, IRAK2, RNF149, LIG4, REM2, TBXAS1, TNFRSF8, FOS, HDAC11, ADAR, ETS2, TAL1, MYBPH, MGAM, S100B, BATF, VCAN, SCUBE3, RETN, RAP1GAP, ARHGAP35, FAP, PHLDB1, CSRNP1, KCNS1, RFLNB, MS4A3, RAP1GAP2, CMPK2, CHST11, PARM1, C16orf54, CXorf65, CBLIF, HEG1, CCL20, ICOSLG, PTX3, CRISPLD2, CCNJL, PSTPIP1, JAK2, IRF1, PDCD1, THBD, HIVEP3, SMPDL3B, NLGN3, FAM167B, TMEM119, LIF, HDAC4, MXD4, MED12L, CHRNA10, FYB1, OAS2, MYLIP, BCR, HIVEP1, FFAR2, SNN, CFAP45, CCM2L, ITGB7, NAPSA, ALPL, SLC46A2, ICAM2, SLC22A13, LRRC63, GADD45G, WARS1, VEGFA, STEAP2, CLEC10A, NCF1, LOC400499, BAZ1A, MEFV, ACTA2, EDN1, MX2, DEDD2, GPR87, PTK2B, LIMK2, CORO6, CD72, HPSE, SUSD2, FCAR, IFIT1, TCN1, VAT1L, FREM1, PLAU, N4BP1, ABTB2, S1PR4, INPP1, SRC, TIFA, RSAD2, ENKUR, SLC45A4, TNFAIP2, ADGRG3, IRF7, MYRFL, CACHD1, STRA6, ADCY4, P2RY14, PLA2G5, DRAXIN, RNF213, ELAPOR1, BATF2, NIBAN1, RNASE10, STX11, UPP1, ZFYVE28, ISG20, BCL2L15, DGAT2, GARIN4, CCRL2, HAS1, GPR31, FAM43A, DENND5A, OAF, CA4, MX1, ZNF331, CSF3R, HIC1, PPP1R15A, RXFP4, ITGA9, SH2B2, RNF41, CD80, ICAM5, PSMC3IP, STARD8, SLC22A1, LPAR3, ITM2C, DUSP2, SYNE1, OTOA, C3, CASP7, IL1RN, SLA, OSM, EGR3, S100A9, MAFF, SLC25A19, SLC1A2, GSAP, BID, BIRC3, CD38, ABCA7, JAML, SUSD6, GADD45B, CD40, AOAH, RAB20, CSF3, ADAM19, EGR2, TNFSF14, F5, TACC3, CFAP54, EZH2, CD101, LGR6, FAS, CCL8, RASGEF1B, IER5, MS4A8, STEAP4, CA9, LAMB3, KCNT1, TLE3, OCSTAMP, TMEM198, ANKRD33B, SLC10A1, TNFAIP6, TFPI2, KDM6B, CC2D2A, HSH2D, SP110, RAB37, MB21D2, IFIH1, CSF1, GTF2B, GPR141, BATF3, KCNK9, SLC24A3, PIM3, STAT4, CORO2A, TNFRSF18, CBARP, KLRG2, G0S2, SLC6A2, LIPM, PTGS2, MCF2L2, NLRP12, WLS, TXNDC16, ANKRD22, IL2RA, FAM111A, ZNFX1, HES4, IL22RA2, SOBP, TSPAN2, HES1, KCNJ2, NFE2, ST6GALNAC6, DYNLT4, TGM2, TBC1D9, TNFSF9, TRAF1, RICTOR, MCTP2, NMB, ADGRE1, ISG15, HERC5, BHLHE40, LTB, SDC4, SBNO2, OSCAR, ZMIZ1, IL6, TANK, SERPINE1, DUSP16, ICAM1, STX1B, SLCO4A1, BACH2, STOML3, VGF, IFI44, BEST1, ARRDC4, CRLF2, IL1RAP, ZFP36, PSTPIP2, BTG2, MAML2, TNF, CCR3, ARID5A, SPATA13, DDIT4, FCN2, PLEK, PPP1R16B, CD244, GNG4, KMO, TRANK1, PIK3AP1, H1-2, PRSS36, TP53I11, TRPM5, FLT4, SH2D3C, SERPING1, OSCP1, DMXL2, CD300LB, ZDHHC2, CCDC146, TARM1, SHROOM4, TMEM88, SLC2A6, ADORA2A, HECW2, NFKBID, ATP10B, SLC16A6, HRH2, ID1, IL17REL, CPB2, E2F2, GBP5, DAAM2, APOBR, CXCL13, PM20D2, SH3PXD2B, CD81, RNF24, IQSEC1, TIMP1, SAG, TRIB1, SLC22A14, BCL6, RRAD, IL27, MTMR7, IL1A, JAK3, RIGI, PML, FCRL5, ZC3H12A, RUBCNL, NFKB1, BCL3, NYX, UBA7, CCR2, RNF19B, P2RY12, IL12B, RHOH, ADAMDEC1, CHLSN, CABYR, CD300A, ELN, TLE1, KLHL22, CD48, AVIL, SELP, SCN4B, MCEMP1, IER3, GPR84, PIK3R5, PLK3, SIRPB2, DYSF, TNFSF10, MST1R, TUBA4A, UPB1, SH2D7, LTB4R, MIDN, ABTB3, HIP1R, CASS4, ECE1, PDE2A, TNIP1, BTBD19, SLC22A3, IL18RAP, S100A8, IL18R1, RIPOR2, FAM107B, FOSB, TNIP3
